Source: Rummagene, which extracts columns of genes from supplementary tables. Genes are given as human symbols even where the study used another organism, and not in the table's order.

Genes (6): ARID1A, MLH1, MSH2, MSH6, PMS2, PTEN
Column: fmed-12-1607693.nxml-Table_1-Antibody

Paper: PMC12457396
